Source: Rummagene, which extracts columns of genes from supplementary tables. Genes are given as human symbols even where the study used another organism, and not in the table's order.

Genes (1453): FGFR2 TIMP4 IL4R CRTAM RTN4R SLITRK6 VSTM1 IL13 TPSAB1 ST6GAL1 ARG1 LTBP2 GCG SNCG MMP8 SRPK2 PCSK9 MYOC SNAP23 ANXA4 MFAP3 CEACAM5 DLL1 TGFBR2 USP8 LBP VSIR TEK GH2 PEBP1 PSMD9 SIRPA HSPB6 SERPINA12 STX8 LIFR VMO1 ICAM4 FAP ASAH2 HLA-DRA MRPL46 ARNT IL17C LY6D NT5C3A KLRB1 ISLR2 SH2B3 HLA-E IL2RA RABGAP1L DBI ESAM ADA CD177 THBS2 NFATC3 TREML2 TNFRSF13B GGA1 TYMP LY9 ICOSLG CPXM1 GPC5 GGH SCGN FRZB DNAJA2 BRK1 CALCOCO1 TREM2 AMBN CSF1 CRACR2A KLK1 CLEC7A DNAJB1 CCL18 FOLR2 LRPAP1 VAMP5 IL33 CD163 JUN SCG2 MPIG6B KLB IL6ST SUMF2 MAD1L1 MEGF10 MB DDC GALNT10 TFPI2 CSF3 UBAC1 CLEC10A EDAR IL36R TNFRSF14 CXCL3 SEMA4D FUCA1 LEPR CXCL16 C4BPB LILRB5 L1CAM TMPRSS15 SF3B4 GP1BA MANF F7 CA5A S100A12 RSPO3 USO1 AK1 DNAJB8 IL32 IL6 SPON2 HMOX2 LTA COMT CA4 RAB37 RTBDN DSG3 CD34 MCFD2 RIGI EREG EPHB6 CASP8 ANPEP IDUA IL17RA ADAM22 EPHA1 LDLR ADAM15 DGKZ PI3 TBC1D5 HAVCR1 TACSTD2 SOD1 CDKN1A GRK5 COL9A1 FXYD5 MGMT ITM2A AGRN CCL4 PLA2G15 CXCL10 COL1A1 C19orf12 MATN3 PDP1 MPO DIABLO IRAG2 CLPP SERPINB6 FCGR2A GSTP1 LAMP3 MEGF9 RGS8 KITLG NUB1 LPCAT2 INHBC LAP3 CEP20 CXCL6 WAS CTSB PSRC1 NAMPT GPR37 PSMG3 XRCC4 BSG BCAN GLT8D2 CSF2RA PGLYRP1 CA1 FASLG KRT14 GUSB EPO SPINK6 CC2D1A TRIM5 PRSS27 CA6 CTF1 EIF4B CD22 MAP4K5 CD164 WFDC2 NCK2 KLK14 LPO CA3 APOH CD14 PNPT1 TST CD209 DFFA CCL8 PDGFA PON3 MPI PTH1R CLEC1A CES2 NID2 ICAM1 FMR1 CNPY4 IL34 ARHGEF12 ODAM PTPN6 IRAK1 CST6 TNFRSF9 PLIN1 WASF3 CD40 SPINK1 ACTN4 CD300LF INPP1 DSG4 MAX FGFBP1 SLC16A1 CPVL LACTB2 CRIP2 RBP5 SUGT1 ST3GAL1 MAP3K5 ABHD14B IGFBP1 LCN2 IL18R1 CA9 DKK4 CD93 MIA PMVK MED18 APP ATXN10 CST3 RHOC NOS3 PLPBP EDA2R PAG1 ATP5PO FCRL1 FABP9 FES CD69 GALNT2 ATF2 RANGAP1 PKLR CEP43 CDHR2 ICAM2 CALB2 CD46 ICAM5 FCGR3B CERT1 RRM2B COLEC12 HDGF CCL25 CRHR1 IL2 FETUB TYRO3 PPP1R2 IGSF8 FGF19 ICAM3 PODXL FOLR3 SCAMP3 GDNF FCER2 CCL20 FAM3C SUSD2 SELE BTN2A1 TCL1B MAEA ARHGAP1 SIGLEC1 LAIR2 FYB1 TANK NCAN MGLL RBP2 CD109 AKR1B1 GKN1 LPL PSIP1 BMP4 UMOD GSAP DNMBP HPCAL1 SCARB2 SERPINB8 ADGRG2 CTSD LTO1 SORD MNDA PLAT CRISP2 PTPN1 TMPRSS5 PIGR MYO9B LAG3 CRELD2 KDR OLR1 ERBB2 SORCS2 RILP ING1 MMP13 GNLY PVR KIT IL33R FKBP7 CCL7 CD55 CES3 TNFSF14 DOK2 IDS ERBB4 VSTM2L MAP2K6 CD33 SLIT2 ADGRE2 IL13RA1 STAT5B DKK3 RWDD1 PDGFRB CXCL12 DKK1 CCS CD38 MMP7 CALB1 IKBKG GHRL IL16 MFAP5 TNFRSF1B TNFRSF1A CXCL13 IL1R1 DPEP1 CDH15 TIMD4 TFRC FHIT TFF1 CD99L2 FCN2 CCN4 MITD1 AXL LAMA4 TNFRSF21 VSIG4 SEMA7A CR2 IQGAP2 PDCD5 CRX EFNA4 DPP10 FCRL5 MAGED1 VWF IFNGR2 NXPH1 RAD23B SPRY2 CXCL5 ACTA2 DNER AHSP B4GALT1 TNFSF11 NTRK2 SOD2 STK11 GGT5 CCL14 NBN PLXNB2 FKBP4 CA11 TGM2 DRG2 BST1 FAM3B ERBIN FADD VTA1 VNN2 STX4 HAVCR2 CD48 PAEP ERP44 IMPA1 TNFRSF4 ADM PLA2G1B MSRA DAG1 VEGFA CST7 FLT3LG ENAH SSB CTRC HARS1 VCAN TNFRSF10B CPPED1 REG3A ITGA6 SMOC2 VASN FLT1 NRTN SMOC1 EZR FGF21 NCLN REN CLEC4G SPOCK1 CDH17 STIP1 TNFRSF10A SCG3 CCL23 RASA1 VEGFC IL17F IL11 XCL1 CBLN4 RARRES2 NPTN NUDT2 DCXR ARHGAP25 FGF2 HTRA2 CDH6 DECR1 CES1 IL17RB MAPT HMBS ACAN LYPD1 DSC2 IL1B DCTN6 IL2RB CCL15 HNRNPK CPB1 FOSB NCF2 ITGA5 CRTAC1 PTK7 CDH3 ICA1 FUS CD5 IDI2 ATP6V1D CD28 LSP1 ITGA11 PXN SPARCL1 DCN ENPP7 PLXNB3 PRKAB1 PPM1A CRNN PRKRA IL15RA KLK4 TNFSF10 CEBPB ITGB1BP1 NOTCH1 EPS8L2 MANSC1 CDCP1 ENTPD2 BAIAP2 NBL1 XPNPEP2 SERPINB9 PADI2 IL5 PFDN2 CCL16 STK24 NECTIN4 IGFBP2 UXS1 CLEC4D IGF1R CNTN1 IKZF2 CD70 CGA CHIT1 HEBP1 LILRA2 FOXO3 ADA2 GYS1 PLIN3 CNST KRT5 TRIAP1 IL1R2 FGR CDC37 GUCA2A CTSZ AMN VCAM1 NFASC NRCAM NOS1 CDHR1 SCARF2 EGLN1 PRDX5 LHPP CD84 THOP1 PLAUR CTSS PVALB AGER ALPP CD207 HSPG2 WIF1 MATN2 NFKBIE PTPRF PLAU PPY ISM1 CANT1 OMG KLK11 PSPN NME3 QPCT PRTG CEACAM1 PTS PLA2G10 HYOU1 TXNRD1 CRLF1 SCARB1 CRIPTO BST2 SFTPD KIR2DL3 NEFL CCN5 STXBP3 CCL19 KLK13 FABP4 MMP1 IL17D CPA2 PRTN3 SH2D1A LTA4H PDCD1LG2 RAB6B SNAP29 DBNL MMP3 ANGPTL7 AKR1C4 CEP85 IFNLR1 CNTN3 TXNDC5 CNPY2 FAS PPP1R9B ENTPD5 CNDP1 SFRP1 KAZALD1 CHI3L1 CD300C IL18BP KEL PTEN DPY30 ROBO2 CREG1 CDNF GGT1 SLAMF7 ADH4 MMP12 ULBP2 CD58 GPNMB APBB1IP BPIFB1 CDC27 CLSTN2 F2R TLR3 KIRREL2 BCL2L11 CRKL CHRDL1 CD200R1 CHAC2 CFC1 TCL1A PROC SIGLEC15 ANGPT2 PHOSPHO1 GDF15 KLK6 SLAMF8 POLR2F TCN2 LRP1 SERPINB1 CD59 CCL2 TNC RSPO1 RARRES1 CDON WFIKKN1 FBP1 INPPL1 PSG1 NPPB LRRN1 PRDX3 NRP2 BMP6 SKAP1 BTN3A2 SELPLG MOG HYAL1 TFF3 MDK GALNT7 SCLY TAFA5 DCTN1 CASP1 PECAM1 AREG PTPRN2 COL4A1 TNFRSF8 CLMP IFNG ARID4B MUC16 TPT1 WASF1 LGALS4 HBQ1 CCL5 PARP1 IL7R SPON1 EGFR STAMBP SIGLEC5 C1QTNF1 AHCY EDIL3 ENO1 CDSN NOTCH3 IL6R CNTN2 IL18 MTPN FST GFER PTPRS FCRL3 HGS SFTPA2 BACH1 RAB6A CLEC11A ANGPTL2 TBC1D17 IL19 CD79B AGRP FABP2 DLK1 CD276 IL20RA APLP1 IGF2R ENTPD6 SIGLEC7 GRAP2 OGN THBS4 CTSH SIRT2 STC2 LAT2 BTC CXCL1 CCT5 TNFRSF13C ALCAM ADAM23 TBCB TXNDC15 EPHA2 AMY2A GBP4 PILRB GRN OPTC AMY2B LGMN IRAK4 CETN2 STK4 SLC39A14 CASP10 EFEMP1 VPS37A ITGB6 EIF5A SUSD1 LSM1 ACE2 ARSB DPP7 NELL2 WWP2 AGXT PDCD6 NADK CCL22 HSD11B1 OSMR RUVBL1 KLK12 ANXA11 SIGLEC6 PPP3R1 ASGR1 NPDC1 CCL27 IGFBP3 SOST ACY1 CCL24 FIS1 PAPPA MERTK ADAMTS16 CD1C AOC3 TBC1D23 HSPB1 FEN1 NECTIN2 ACP5 AGR3 PRSS2 PLXNA4 TIMP1 IL15 FCAR KLRD1 GSTA3 KCNIP4 HAGH IFNL1 RGMA REG4 NID1 LAIR1 PTPRM AMIGO2 CELA3A PCOLCE ADAMTS8 CCN3 GFAP PAM RET PPME1 CEP164 FXN FGF5 YTHDF3 SPINK4 SERPINB5 SCARA5 CNTNAP2 GAL PSME2 S100P KYAT1 GOPC GP6 CIAPIN1 EBAG9 TIA1 TNR PBLD CDH5 NPTXR BAG6 BID STX6 LY75 LEP IL17A NTRK3 SKAP2 FSTL3 MSLN SPINT2 LILRA5 AIFM1 SLAMF1 REG1A OSCAR LRIG1 ANG ART3 CHRDL2 KIR3DL1 MZT1 AGR2 DRAXIN HS6ST1 IGFBP4 FGF23 OMD ADCYAP1R1 CPM TNFRSF19 TSHB SCGB3A2 CD83 F3 KLK8 GPA33 LAT BGN AMFR PADI4 FMNL1 SIRT5 TXLNA ITIH3 LIF CEACAM3 TNFSF13 FLT3 VWC2 NFATC1 DCBLD2 HAO1 HEXIM1 NCR1 CA2 CLEC5A GH1 CBLIF FLRT2 SPINT1 CNTN5 PLXDC1 HMOX1 IL3RA FCRLB RP2 ITGAV TBCC SSC4D CPA1 GOLM2 RELT BANK1 RNASE3 FCRL2 LAYN SNX9 GLB1 BAX ENO2 SLC39A5 ATOX1 AKT1S1 SEMA3F GLRX CORO1A CD160 CTSF AZU1 GSTA1 IGFBP7 IL10 CSTB S100A16 SERPINA11 CCL17 CCN2 DAB2 WARS1 CST5 TNFRSF11A ANXA5 NUDC ITGB7 CLPS DPP6 TSPAN1 PLA2G4A MFGE8 SIRPB1 CHEK2 EPHB4 SMAD5 LBR TPP1 PRCP LILRB1 NCAM1 IL1A PRTFDC1 CD8A SRP14 THPO CXADR TGFBI IGFBPL1 CCL3 MSTN GZMA CD63 ANXA3 MSMB MZB1 PTX3 PPIB ALDH1A1 GRPEL1 TNNI3 PREB RGMB BAG3 SELP PRL IPCEF1 LYPD3 ADGRB3 TNFSF12 DNPH1 TGFB1 PAMR1 SIAE CLUL1 SPP1 HNMT VPS53 CTRB1 CXCL11 C2CD2L AARSD1 GAS6 ANXA10 GLOD4 CHMP1A P4HB BLMH REG1B MUC13 KLK10 PDGFB IGSF3 SEPTIN9 HGF CRHBP TFF2 ROBO1 TIMP3 SEZ6L MILR1 CALCA SERPINA9 F11R LHB DSG2 PLA2G2A TDRKH IL12RB1 CD74 ADAMTS13 PM20D1 CD2AP RRM2 PNLIPRP2 NPTX1 WFIKKN2 CD200 MPHOSPH8 SAMD9L CD302 VEGFD PARK7 COPE GP2 DPT CRIM1 TNFRSF12A GMPR ENPP2 ANGPTL1 CCL11 AFP TSLP F9 DKKL1 PRDX1 CA14 CXCL8 CLIP2 IL1RN XG YES1 CDHR5 JCHAIN CLTA NRP1 GPC1 VTCN1 HK2 TRAF2 SERPINE1 SETMAR PDGFRA PIK3IP1 AMBP ITGB2 CAMKK1 PPCDC APRT MASP1 NUCB2 ATP6AP2 ZBTB17 ENG SESTD1 GLO1 METAP1D COL18A1 NPM1 FLT4 MSR1 ENPP5 FUT8 B4GAT1 SCGB1A1 LGALS1 PRDX6 EFNA1 CTSL ARSA MDGA1 MAVS LGALS9 CLEC1B PQBP1 PRELP ERBB3 CA13 TGFA SIGLEC9 COL6A3 KIFBP NPPC MEP1B VIM NTF3 CHL1 MMP9 APOM SLITRK2 NGF SORT1 CD300E LGALS3 PGF IFNGR1 CD4 TFPI TNXB RNF41 LYPD8 CHGB PDGFC SMARCA2 HS3ST3B1 CDKN2D SLC27A4 EGF LGALS8 FABP5 BCR PILRA FLI1 PDLIM7 LXN CTSC SIGLEC10 PEAR1 IL10RB TIE1 JAM2 GPKOW CD300LG CD274 LRP11 HSP90B1 EGFL7 METAP2 NUDT5 CX3CL1 NT5E BAMBI SPINK5 DCTPP1 PTGDS LRRC25 PCDH17 IGFBP6 DAPP1 SLAMF6 AOC1 ELOA DUOX2 CTSO SEZ6L2 ANKRD54 MCAM PPP1R12A PON2 KRT18 ACAA1 NCAM2 FABP1 SHMT1 NAAA CEACAM21 CD40LG ADAM8 CA12 TARBP2 BOC CCL28 OSM CDH1 NDRG1 SEMA4C TRIM21 CD99 DUSP3 CCDC80 ADAMTS15 TP53 SULT1A1 PDCD1 AIF1 THBD WFDC12 LY96 EIF4EBP1 MLN GCNT1 IL4 HSPA1A CASP3 NELL1 FKBP5 ABL1 TNF TBL1X COX5B GFRA2 SRC ROR1 GFOD2 WNT9A ATP5IF1 TPPP3 CCL13 PIK3AP1 EIF4G1 MARCO CLEC4A LYAR SMPDL3A GBP2 CLEC14A PSMA1 CD244 CLSTN1 ALDH3A1 CARHSP1 GALNT3 GFRA3 MEPE RNASET2 CD27 ITGAM TNFRSF10C GZMB SDC1 LILRB2 PRSS8 CLEC6A SCARF1 PLA2G7 DDR1 IL7 METAP1 BIRC2 PCDH1 GFRA1 CTSV CPE LILRB4 LYN C1QA AKT3 NMNAT1 NCS1 TNFSF13B ITGB5 S100A4 GDF2 MESD ITGB1BP2 EPHA10 NPY IL1RAP CAPG HCLS1 VASH1 IL5RA ATP6V1F TINAGL1 ANGPT1 MIF KYNU CLSPN IL20 IL22RA1 MME LAMP2 LTBP3 ZBTB16 SULT2A1 CCN1 CLEC4C TNFAIP8 GZMH DTX3 SFTPA1 CCL26 CEACAM8 STC1 RETN NDUFS6 ECE1 HPGDS CGREF1 GHRHR S100A11 PROK1 SSC5D ACVRL1 DDAH1 SMPD1 IVD C2 IL12B FOXO1 KRT19 ANGPTL3 CXCL9 TIGAR VWA1 OGFR AXIN1 MVK PSME1 LEFTY2 CDH2 ARTN STX16 PRKCQ HBEGF THY1 SPARC PODXL2 CASP2 DCTN2 MAPK9 CNTN4 SIT1 RCOR1 CCL21 PLTP ADGRG1 FABP6 FURIN TMSB10 APEX1 SMAD1 TNFRSF11B NINJ1 FKBP1B SCRN1 ILKAP FOLR1 FCRL6 OXT QDPR ACOX1 SCP2 BCAM DARS1 TNFRSF6B ACP6 TPMT ATG4A CRH LTBR IL18RAP RABEPK TACC3 PRKAR1A PTN TP53INP1 RBKS TGFBR3 NOMO1 MMP10 CXCL17 DPP4 NSFL1C ESM1 FCGR2B EPCAM RASSF2 VAT1 BIN2 COMP CRADD CKAP4 MET CXCL14 PAK4 GNE PFKFB2 NTF4 ITGB1 IL10RA ANGPTL4 TJAP1 SDC4 DPEP2 BLVRB CD6 EPHX2 CLC OBP2B IL24
Column: 40035_2023_336_MOESM8_ESM.xlsx-AD_proteomics-Assay; 40035_2023_336_MOESM8_ESM.xlsx-AD_all_patients-Measurement
Caption: significantly between visits in the CMA and placebo groups are listed in Additional file **8**  Additional file 8: Dataset S5. Plasma proteomics data were generated with the Olink cardiometabolic, inflammation, neurology and oncology panels for each patient before and after treatment and statistical analysis of plasma proteins between different visits or groups

Paper: PMC9879258
